Source: Rummagene, which extracts columns of genes from supplementary tables. Genes are given as human symbols even where the study used another organism, and not in the table's order.

Genes (390): MLANA, CCDC166, CACNA1S, SFTPC, TRIM7, TUBB8, OR2H2, CYP26B1, LTA, CDH23, OR7C2, PDE4B, NAV2, ZNF432, KRTAP9-9, NOCT, LPA, IL17A, MAGEC1, DND1, GGTA1, BCL2L10, CDYL2, ACSL6, KCNA1, ETV6, OTUD7A, OOEP, FCHSD1, CNBD1, PTCH2, MOV10L1, ATP2A3, CST11, PLCH2, LYPD3, SERPINB6, PADI4, KLHL10, TUBB6, UGT3A1, HSPA6, GFRA2, LHX4, PRCP, KRTAP12-2, LHFPL5, TBATA, KLK13, PFKFB3, SGK1, GFI1B, WNT4, OR52K2, ZNF597, ATP11A, ZNF283, UNC45A, RAPGEF1, MMP25, PRCD, HTR3E, STXBP5L, CD93, ETS1, CCDC28B, ZNF775, DOT1L, ACAN, PIWIL2, C2orf80, HAGHL, CHKB, ANKRD53, OR1S2, RSU1, MMP28, SERPINB5, PEAR1, ATP2B3, XIRP2, ZAR1, MT1G, NRDE2, ADAMTS8, SPNS2, LAX1, RNF121, CNTN1, FRAT1, MCF2, TBC1D23, ZNF10, FGF1, PLXNA3, MT1M, FAM228A, FYB1, MINAR2, MT1E, MYPOP, BHMT2, KCNJ1, GABRG2, PTPRN, RFLNB, OLFML1, VPS13C, SERTM1, CRISP2, KIAA0319, P2RY4, LMTK1, BPIFB4, LYNX1, CSMD2, CIROZ, ISLR2, RBAK, MAP3K14, EYA3, ACTR3C, CHODL, IRAK3, MAP3K12, ELL2, AZGP1, NXNL1, KLHL34, PROKR1, TDRD12, KIAA1328, MAL, THPO, DUSP8, GPR52, SLC6A4, REG3A, EDNRA, OLIG1, ZNF439, CLDN9, SLC2A6, KIAA0040, PIK3IP1, KLK11, SOD2, RAP1GAP2, FOLR2, HIC2, PDZD4, MCRIP2, EIF3D, ZNF568, CRYGB, OR8U1, QNG1, ZBTB18, GIP, BEND4, MT1H, LMO4, HIF3A, CGAS, MAB21L3, NEMP1, ZFP42, OR6N1, CRABP1, ZFP57, CCT8, CYP2B6, CABS1, LTF, ICA1L, PTGER1, CBLN3, EGR4, GPR6, C11orf21, CAV1, DRC5, TOMM7, POFUT1, CR1L, CCSAP, IL3RA, CTSZ, LCE2A, CPLX1, AMMECR1, ERG, DNAJA4, ANKRD45, MTMR12, PCDHGA3, TSNAXIP1, ZNF233, CDH26, PRKCA, CALHM5, ZNF502, TSPAN5, HOXC4, BARHL1, HEYL, SYCP3, PON3, CELF5, FOXI1, GPAM, ADAM7, CCDC57, SASH3, ZNF829, DOCK5, GPR142, BACH1, KRT32, ARFGEF3, TICAM1, MAGEA4, CD3E, FFAR2, H2AC1, SCRT1, PTH2, GPHB5, AMER2, TAS2R10, SLC35G5, CANT1, APLF, CHD7, SPDYE3, CNNM2, SELPLG, OR10C1, PANX2, AZU1, DCLK1, B3GAT2, RBM43, RAPGEF5, MRTFB, TMEM26, LIMA1, CYLD, CXCR3, CRYGD, ZC3H13, PHYHIPL, GPR68, ZNF543, FAM193A, MT1B, ESRRB, IL12RB1, SGTB, CCP110, PFN3, FAM24B, GJD2, WAS, LILRB3, TSPYL5, OXCT2, MT1X, CCL15, CTSG, TMEM176A, PLA2G2D, KRTAP11-1, TAS2R50, ZNF770, CHRNE, RASSF8, MSX1, SLC41A2, KLRF1, WDTC1, NEK8, MAEL, MAP3K2, FAM110C, KDM4C, GPA33, FFAR4, ZFP36L1, GH2, FGFR3, ABHD14B, AFP, ZNF483, KCNJ10, DHRS2, PARP14, WHRN, PERM1, TRIM4, HOXD9, CSDE1, CPA3, KCNJ2, MAGEA1, CD300E, ZNF467, FAM78B, KAZN, GZMM, ACKR5, MT2A, CCDC183, GRIA1, OR10P1, MAPT, SIGLEC5, ADGRG4, SCNN1D, MCTP1, DPP9, CD36, SLC22A16, ERFE, ZHX2, IHO1, CFAP65, TMEM174, TIPE3, KLHL15, ZDHHC22, GALNT9, PARP10, IZUMO4, PSAPL1, SEZ6, ZNF850, TTR, CSAG1, GDA, IRX1, PRSS53, MRGPRE, GIPC3, ZNF229, WIF1, SLC38A3, ELAVL2, MROH1, PRKAR2A, SFTPA1, SBK2, NEURL1, ZNF501, LMF2, ADAMTSL1, NCR3, IZUMO1R, TAS2R60, ZNF93, ENTPD6, TCAF2, ZNF81, SH2D3C, CCL28, KCNAB1, KMT5A, ZNF518B, ZFP28, C1QL3, CD5, TRPV5, WDR55, TSKS, HES4, MUCL3, HECTD4, PSPN, ARFGAP1, RBM46, NETO1, TAAR8, C5AR2, KCNB2, RAPGEF4, ELN, PROM2, DUOXA2, DDX43, MAGEA12
Column: NIHMS620860-supplement-Supplementary_Table_1.xlsx-625_iPSCundiff_vs_hESCundiff-Gene
Caption: 625 gene probes were found to be statistically differentially expressed between the undifferentiated populations (**Supplementary Table 1**)

Paper: PMC4157340
